Paper: PMC11286530
Source: Rummagene, which extracts columns of genes from supplementary tables. Genes are given as human symbols even where the study used another organism, and not in the table's order.

Column: 41375_2024_2322_MOESM9_ESM.xlsx-Up_peaks_SNORD118vsCtrl-Unnamed_5
Genes (322): AACS, ACBD6, ACKR2, ACTG2, ACVRL1, ADAMTS12, ADAMTS7, ADAMTSL2, ADAP2, ADSS1, AFF3, AK3, AMZ1, ANKRD16, ANKRD18B, ANKRD33B, ANKRD6, AOAH, AQP1, ARMC9, ASAP2, ATF7IP2, ATOH8, ATP2A3, ATP2B2, ATP5MC2, BMERB1, BRINP1, BTG2, C1QA, C1QL1, C3orf52, C3orf62, C4orf36, CACNA1A, CCND1, CCR10, CD276, CD4, CD6, CD79B, CDC42EP3, CDC42EP5, CDK10, CDK5RAP2, CEACAM3, CELF5, CEMIP, CEP162, CFAP107, CHCHD6, CHD7, CHST11, CIBAR2, CIROZ, CKM, CLVS1, CMIP, CNNM2, COL26A1, CORO6, CPNE2, CRACR2A, CRBN, CSRP1, CTBP2, CTDSP2, CTIF, CTNS, CTSL, CYGB, DAAM1, DDX55, DGKG, DHRS3, DHTKD1, DIS3L2, DLC1, DLL1, DNAJC22, DNMT3A, DPEP1, DTNB, DYNC1H1, ENPP6, ERCC1, F2RL3, FAF1, FBXO21, FCAMR, FGD3, FMNL3, FOXO6, FRMD4A, FRMD5, FTO, GAB2, GABBR2, GABRD, GAGE10, GALK1, GAREM2, GBGT1, GBP7, GCNT2, GEM, GEMIN4, GLDN, GNAQ, GNS, GPD1L, GPR132, GPR20, GPR61, GRB10, GRIA1, GRIN1, GRM4, GTF2IRD1, GTF3C1, HAUS7, HIVEP3, HOXC11, IDNK, IGFBP7, IGHMBP2, IL15RA, IL17RC, IL2RA, IMPG2, INPP5A, INPP5D, ITSN2, IZUMO1, KAZALD1, KCNE5, KCNH2, KCNN3, KCNQ1, KCTD10, KIF1C, KIF26A, KIF6, KLF13, KLHL2, KLHL38, KPNA1, LDB3, LGALS3, LHPP, LIMD1, LIX1, LMTK1, LPAR1, LRPAP1, LSM12, LSP1, LTBR, LYNX1, LYPD2, MAD1L1, MAN1C1, MANSC1, MAP4K2, MAPKAP1, MARK2, MAST1, MPRIP, MSI2, MTFMT, MTHFR, MYH14, NAGLU, NCALD, NDE1, NDUFA13, NDUFAF6, NELFB, NEURL1B, NFE2L1, NFKB2, NMNAT3, NPPC, OLFM2, ONECUT3, OVOL1, P3H4, PACSIN1, PDLIM2, PEPD, PERM1, PHF10, PHTF2, PIAS4, PIGQ, PIK3R5, PIMREG, PITPNM3, PLA2G15, PLEKHA2, PLIN2, PLXND1, POC1A, POM121C, PPARD, PPFIA4, PRELID2, PROB1, PRPH, PRRT4, PSMD13, PTCH2, PTGES, PTH1R, PTK7, PTP4A3, PTPRN, PXYLP1, RAB24, RAB3IL1, RANBP3, RANBP3L, RAPGEF1, RARA, RASGEF1C, RCN3, RECQL5, REPS1, RGS12, RHBDF2, RPP25, RTN4RL1, RTP5, RUBCNL, SAXO5, SCOC, SERPINB6, SET, SEZ6, SGPL1, SH3GL1, SHANK2, SHC2, SIGLEC8, SLC12A8, SLC20A2, SLC25A20, SLC35F1, SLC38A8, SLC6A12, SLC8A2, SLC8B1, SLC9A4, SOAT1, SPATC1, SPG7, SRGAP2C, ST3GAL5, ST6GAL1, STARD8, STC2, STOX2, STPG4, SULT1A2, SYT3, SYT6, SYT8, TANC1, TBC1D8, TBCD, TBX15, TECPR1, TECR, TEX28, TJP3, TLE6, TLK2, TLR2, TMEM101, TMEM114, TMEM135, TMEM154, TMEM51, TMPRSS4, TNFRSF14, TNFRSF19, TNIK, TNK2, TNS3, TRAF6, TRPM3, TSNARE1, TSPAN15, TTYH3, TUBA1C, TUBB3, UNC5B, USP32, UTRN, VARS2, VAV1, VDR, VGLL4, VPS13D, VPS25, VPS9D1, VSIG10, WDR18, WDR38, WNT5B, WWC3, XKR6, YBX2, ZC2HC1B, ZFR2, ZMIZ1, ZNF148, ZNF316, ZNF467, ZNF556, ZNF623, ZP3

Column: 41375_2024_2322_MOESM9_ESM.xlsx-Down_peaks_SNORD118vsCtrl-Unnamed_5
Genes (395): ABCA13, ABCC3, ABTB2, ACAA1, ACAD10, ACSL1, ACSS3, ADAMTS12, ADAMTS18, ADAMTS3, ADCY1, ADCY2, AGMO, AGPAT4, AHI1, AK9, AKAP13, AKNA, AKR1C2, ALOX5AP, AMZ1, ANAPC5, ANKFN1, ANKRD11, ANKRD12, ANKRD31, ANKRD33B, ANO4, AOC1, AP5B1, APIP, ARB2A, ARHGAP25, ARHGAP26, ARHGEF26, ARL15, ARL6IP6, ARMC8, ARMH4, ARRB1, ASAP1, ATP13A5, ATP6V1H, ATP8B4, BACH2, BASP1, BBX, BCHE, BIRC6, BNC2, BRCA2, C11orf42, CAB39, CACNA2D1, CAPN2, CAPN3, CAV3, CCDC12, CCDC127, CCDC200, CCDC7, CCDC85C, CCDC88C, CD99L2, CDC42SE2, CDH12, CDH8, CDIN1, CDK14, CDK15, CDKL4, CFAP92, CFH, CHDH, CHRM3, CHRM5, CILK1, CLDND1, CLEC5A, CLVS2, CNGB3, COBL, COL14A1, COL22A1, COL4A1, COLEC10, CORO2A, CPAP, CPNE8, CRHR2, CRTAM, CRYBG3, CSMD1, CSTPP1, CTBP2, CTNNA1, CTNND2, CWC27, CYRIA, DAAM1, DAP, DCDC1, DDR2, DENND11, DENND1A, DGKB, DGKK, DLG2, DMAC1, DNAAF11, DNAAF4, DPY19L1, DPYSL3, DTNA, EDARADD, EFCAB11, EFNA5, EGFR, EMC8, EMCN, ERBB4, ERC1, ESR1, EXOC4, EXOC6, EYA1, FAM120B, FAM133B, FAM135B, FAM47E, FARP1, FBN1, FGGY, FHOD3, FLT1, FMR1, FRY, FYN, GAB2, GABRB1, GABRB2, GALNT9, GATA3, GJA1, GLUL, GNA15, GNE, GPC6, GREB1, GRIN2C, GRIP1, GRM8, GRPEL1, HAS2, HBE1, HCN1, HDAC9, HEATR5A, HELZ, HHAT, HHIPL2, HOXB7, HSD11B1, HSH2D, HTRA1, IFT80, IGF1, IGSF11, IGSF9B, IL6R, IMPDH2, INPP4B, INTU, IP6K3, IQCJ-SCHIP1, IQGAP2, IRAK2, ITGBL1, IWS1, JAKMIP2, KAT2B, KCND2, KCNMA1, KCNMB2, KCNN2, KCNN3, KCTD1, KIAA0232, KIAA1217, KLHL1, L2HGDH, LAMA3, LDLR, LEP, LIFR, LIMD1, LMNTD1, LTBP2, LUZP2, LYPD6B, MAP1LC3B2, MAP2, MAP2K2, MAP7, MARCHF11, MARCO, MCTP2, ME3, MEOX2, METTL25, MGLL, MINPP1, MISO1, MLPH, MORN3, MPPED2, MRAS, MRPS22, MS4A3, MSI2, MSR1, MTMR4, MTMR7, MTSS1, MTUS2, MUC4, MYT1L, NALF1, NDUFB9, NEIL2, NEK10, NEK11, NEO1, NLRP7, NMBR, NMD3, NOC4L, NOL10, NPIPB11, NRXN2, NRXN3, NSD2, NSMCE2, NYAP2, OCA2, OGFOD3, OR13C9, OR2T1, OR2T4, OR8H3, OSBPL3, OXR1, PAK3, PARD3B, PARP9, PAX8, PCDH9, PDE3A, PDE4D, PDE6A, PFKP, PHAF1, PI16, PLCL1, PLD5, PNLDC1, PODXL, PPP1R36, PPP2R2B, PPP2R2D, PRDM11, PREX2, PRKCB, PRKDC, PRKN, PRR5L, PRSS3, PTGER3, PTK2, PTPRM, PTPRZ1, PXYLP1, PYGM, RAB11FIP1, RAB2A, RAB31, RAB40B, RAB8B, RALB, RALYL, RAP1GAP2, RAPGEF4, RAPGEF5, RBBP8, RBKS, RETREG1, RFX3, RGS16, RHEX, RIC1, RIGI, RNF17, RNLS, RPH3AL, RPS6KA1, RSU1, RUNX3, RUSC2, SAP30BP, SAXO5, SDCCAG8, SELP, SEMA4B, SEMA5B, SEMA6A, SERINC5, SERTM1, SERTM2, SFRP1, SH3BP5, SH3GL3, SH3PXD2B, SKI, SLC12A8, SLC14A2, SLC1A2, SLC22A23, SLC66A2, SLC6A6, SLC9D1, SLCO2A1, SLCO3A1, SLIT1, SLIT3, SMCO4, SNTG1, SPP1, SRGAP3, SSH1, STPG2, STRN, STX1B, SUDS3, SUGCT, SYNE1, SYT1, TBC1D2, TBCK, TCF4, TG, TGIF1, THAP4, THRB, THSD7A, TIGIT, TLE4, TM4SF4, TMC1, TMEM207, TMEM232, TMEM243, TMEM272, TMEM64, TNFRSF21, TNIK, TPPP, TPSAB1, TRIP13, TSHZ3, TTC6, TUBGCP3, UBAC2, UBE2D1, UGGT2, UNC5D, USP13, UTS2B, VAC14, VIP, VIT, VPS35L, VRK1, VSIG4, VWF, WIPF3, YBX3, YTHDF3, ZBBX, ZEB2, ZFPM2, ZMIZ1, ZNF254, ZNF385B, ZNF717, ZPBP
